Paper: PMC9605534
Gene lists read by software from the paper's tables and supplementary files (Rummagene). Names were converted to human gene symbols, whatever the organism studied; row order is not kept.

Column: jpm-12-01746.nxml--Target
Genes (6): BRAF, EGFR, KRAS, PIK3CA, POLE, RET
